Gene lists read by software from the paper's tables and supplementary files (Rummagene). Names were converted to human gene symbols, whatever the organism studied; row order is not kept.

Genes (7): S100A9, ZFP36, RASD1, S1PR3, CDC42EP4, MYH6, CEBPD
Column: JCMM-28-e70147-s001.docx-2-Gene

Genes (5): MYC, NAMPT, FOS, CDKN1A, CCL2
Column: JCMM-28-e70147-s001.docx-3-Gene_Name

Paper: PMC11558267
